Paper: PMC11274876
Gene lists read by software from the paper's tables and supplementary files (Rummagene). Names were converted to human gene symbols, whatever the organism studied; row order is not kept.

Column: biomolecules-14-00746.nxml-Table_10-GeneName1
Genes (31): ACTG1, AIG1, AIRE, ALG11, BLVRA, CBS, CCNC, CTH, DFFB, GOLGA2, GPBP1L1, ITGAE, KCNJ11, MIER1, MPST, MYLK, NBAS, ORMDL2, OTUD3, PCDHB13, RAI1, SAMD3, SERPINF1, SGTB, SLC10A3, SLC25A32, SLC30A9, TGM2, TMC6, TST, ZNF736

Column: biomolecules-14-00746.nxml-Table_10-GeneName2
Genes (29): CBS, CDK5RAP2, CHAF1B, CIZ1, CTH, EVI5, FBXO41, FDX2, LRRC8B, MPST, NDUFA10, OCIAD2, POGLUT3, PRKX, RBM39, RPAP2, RPN1, SLC22A11, SLC43A1, SUPT16H, TMEM212, TMEM63A, TRIM52, TST, UBXN7, USP8, ZNF396, ZNF519, ZNF619
